Paper: PMC7718058
Gene lists read by software from the paper's tables and supplementary files (Rummagene). Names were converted to human gene symbols, whatever the organism studied; row order is not kept.

Column: OMCL2020-3648040.nxml--Gene_symbol
Caption: (c) Yolk deposition signaling pathwayCPT1ASCP2ACSBG1FABP3ACOX3
Genes (5): ACOX3, ACSBG1, CPT1A, FABP3, SCP2
